Gene lists read by software from the paper's tables and supplementary files (Rummagene). Names were converted to human gene symbols, whatever the organism studied; row order is not kept.

Genes (12): BOK SFMBT1 BANK1 VAMP5 TET2 ZFAT CEP57 MC4R FOXO3 PCGF2 L3MBTL3 TMEM18
Column: v1.xml-TABLE_4-Gene_or_nearest_gene

Genes (10): UNC45A AIRE DUSP22 ZNF155 TRIM39 GNAS HDDC3 PRAM1 SCGN RPP21
Column: EPH-9999-0-s001.docx-3-Gene

Genes (6): HLA-DMB UNC45A HLA-DPA1 MPIG6B HDDC3 CCT5
Column: EPH-9999-0-s001.docx-4-Gene

Paper: PMC13394718
